Paper: PMC11934774
Gene lists read by software from the paper's tables and supplementary files (Rummagene). Names were converted to human gene symbols, whatever the organism studied; row order is not kept.

Column: 10020_2025_Article_1161.nxml-Table_1-Gene
Genes (10): CXCL10 CXCR3 FTH1 GAPDH HSPB1 PTGS2 STAT3 TFRC TXN VCP
